Gene lists read by software from the paper's tables and supplementary files (Rummagene). Names were converted to human gene symbols, whatever the organism studied; row order is not kept.

Genes (10): CCR1 CCR2 CCR3 CCR4 CCR5 CCR6 CCR7 CCR8 CXCR2 CXCR4
Column: 1471-2105-12-336.nxml--Unnamed_0
Caption: The known tgfβ receptor-ligand set used by Gertz et al. [6] consists of **1**  Chemokine receptor-ligand predictionsReceptorCCR3CCR1CCR5IL8RACCR4CCR2CCR8CXCR3, GPR9IL8RBBLR1,CXCR5CCBP2,CCR9CCR6CXCR4CCR7

Genes (5): CCL17 CCL21 CCL26 CCL3 CXCL6
Column: 1471-2105-12-336.nxml--Unnamed_3

Paper: PMC3199765
